Paper: PMC12902814
Gene lists read by software from the paper's tables and supplementary files (Rummagene). Names were converted to human gene symbols, whatever the organism studied; row order is not kept.

Column: Supplementary_Data.pdf-0-Gene
Genes (50): SDCBP2, NDUFAF8, CDH1, HGS, TIMM8A, PKIG, GLS, DPEP1, CALML4, HBB, ECM1, FDX1, HSPB7, EPS8L2, ANG, HLA-DRB1, MVB12A, PADI4, ACOT8, UBA52, RNASE3, MRPL51, MUC13, HSD17B8, COA6, TRAPPC6B, COX6B1, SCIN, PDLIM2, EIF1AY, MMAB, MT-CO2, CES2, IGFBP7, TIMM8B, MRPL53, EFEMP1, DHRS11, TESC, FGB, EPS15, PBLD, MYO1A, PUS1, SCO1, MRPL18, NDUFA8, AKR1B10, MDK, GGT5
